Paper: PMC12572994
Gene lists read by software from the paper's tables and supplementary files (Rummagene). Names were converted to human gene symbols, whatever the organism studied; row order is not kept.

Column: ao5c04435.nxml-3-crude_oil_component
Genes (8): SUPT20H, C9, C7, BBS9, C5, PLAC8, C12orf57, C6
